Gene lists read by software from the paper's tables and supplementary files (Rummagene). Names were converted to human gene symbols, whatever the organism studied; row order is not kept.

Genes (5): C3 C5 C4A C7 C6
Column: JHE2021-5666136.nxml--The_section_of_instability
Caption: the distribution of lower cervical instability segments between the two groups is given in **Table 9**  Comparison of the distribution of lower cervical instability segments between the two groupsC3C4C5C6C7

Paper: PMC8384534
